Paper: PMC9303142
Source: Rummagene, which extracts columns of genes from supplementary tables. Genes are given as human symbols even where the study used another organism, and not in the table's order.

Column: DM2022-9616764.nxml--Gene
Caption: Transcript (MEST), NUAK1, and high mobility group box protein 3 (HMGB3) (Figure 5(a) and **Table 3**  LogFC values of core genesCA9CCKBRB3GAT1MESTNUAK1HMGB3
Genes (6): CCKBR CA9 B3GAT1 NUAK1 MEST HMGB3
